Gene lists read by software from the paper's tables and supplementary files (Rummagene). Names were converted to human gene symbols, whatever the organism studied; row order is not kept.

Genes (1918): BNIP2, GLRX2, VASP, URB1, INAVA, CCR5, GPR84, MIF, SEMA4A, CFB, CCL14, RNASE2, TREM1, GASK1B, PLD3, NR3C1, APOC2, MMS19, PRXL2A, CCT2, AMPD2, BAZ1A, GPR183, CD1C, CCDC88A, SNX6, DKC1, NAA80, GSPT1, PNCK, MAP3K1, MAN2B1, SLC1A2, CYFIP1, PSMD7, TMEM126A, ANGPTL6, ARHGAP18, TAGLN2, MMP14, DUSP14, TIMM8A, CAVIN3, SERBP1, NUCB1, DCSTAMP, SRCIN1, CASP10, PDP2, TM4SF1, LMNA, ARL2BP, TNFRSF6B, FERMT3, SLC16A7, HSD11B1, NFKB2, ITPR2, SLC35E4, HDGFL3, POLD2, CD300LF, ATP6V1A, NDUFA12, YPEL3, GRPEL1, GLUL, PDK2, CYBB, SNX20, APP, MYC, FADS3, ABHD2, FCGR2A, MZT1, TRABD2A, COXFA4L3, LAD1, CDC42EP2, ALDH2, SLC2A6, GYS1, PDK4, ALDH1A2, GAS2L1, HSPA9, MT1F, P2RY8, ARHGEF2, CMAS, MYO1E, MYL12A, HPRT1, PRSS22, RGS3, SLC25A33, ALDH1A1, MT1M, SLC25A43, CLIC4, CCL4L2, VEGFB, CST3, VEGFA, TTLL12, GPD2, DAPK1, TMEM170B, TMIGD3, NTMT1, IFNGR2, TLE1, CLDN7, TMEFF1, ERGIC1, PJA1, IL10, TLR4, SOCS3, BCAP31, NDUFA7, SLC16A3, KCTD12, FERMT2, RINL, SYK, CD28, EMC10, GPR155, FGFR1, RASA3, PPP1R14C, ZEB2, MCOLN1, TM4SF19, VPS13C, EPAS1, RTN4RL2, ATF3, RBP7, HYAL2, SAMTOR, GPBAR1, RHOBTB1, TLN1, STEAP3, IFITM3, LPL, SGK1, ZNF516, SLC40A1, BEX3, LACTB, IDS, DNAJC5B, TNIP2, ADAM15, BNC2, PRDX6, RAB5C, PSMD11, SERTAD2, COL9A2, ENO2, RHEB, PEMT, PCSK5, ATP1B3, PHLDA3, VARS1, KLK10, EIF2S1, CCL3, SEPTIN11, CD209, IL1RN, SLC7A5, HSD17B11, CSPG4, NUS1, SLC37A2, KARS1, RRS1, NCOA4, ID3, RBFA, TEAD2, NAA10, MDH1, MCL1, CLTC, EIF2A, NUP98, FSCN1, SACK1G, SCAMP5, DIXDC1, ATM, DPCD, SLC11A2, CBX3, MICALL2, TNC, SLC2A1, NFATC1, N4BP3, PSAP, DRAP1, SLC1A4, CAMP, TRAF2, SH3BGRL3, VIM, LILRB5, CIITA, MXD4, ADD1, NME1, PDPN, PRDX3, ANXA1, NOTCH3, TBL2, PDE1B, SERPINA1, GSN, BCKDK, CTNNB1, ARID5A, SPSB1, BCL2L11, DAB2, BTBD1, AGTPBP1, ATP6AP2, LYNX1, COX8A, ADGRE2, ANPEP, FGD3, APOC1, FCAR, IFNAR2, DAXX, NMD3, TSKU, DNASE2, CCM2L, OBSCN, BST2, NAGK, BID, FYN, CD244, NAB2, DMXL2, CRLS1, KCTD17, ST3GAL5, EPSTI1, CDA, ETS1, CD163L1, BANK1, SREBF1, TP53BP2, FAM20C, MLXIPL, ALK, CCDC28B, ZBTB17, PROCR, SYNGR2, SRD5A3, KCNAB2, DCTPP1, CD93, CKLF, CYB561A3, EGR2, NMRK1, SLC25A11, FAM89B, CD200R1, LY96, SLC1A5, SAV1, UCK2, EMG1, SGMS2, ATP13A3, PLXND1, BACC1, CERS5, EPHX1, MT1H, SLC30A4, FBL, KCNAB1, MYOF, MITF, TOB1, APPL2, MTHFD1L, CD58, EGR3, QKI, PRNP, EIF4EBP1, TMEM51, SCCPDH, ALOX5AP, CTNNAL1, ENPP2, CRIP1, SLC8A1, GIPC3, BZW1, CMTM3, ZYX, MAFF, FOLR2, SUSD6, TRIM14, RASSF5, RACK1, NLE1, ARFGAP3, FXYD2, TNFRSF10A, FOXRED2, SPG21, IGSF6, PTPRF, VDAC2, RBX1, SLC24A3, MSR1, STARD13, S1PR3, ARLN, TPP1, RWDD4, PIK3CB, TIE1, IGSF21, SLC7A1, FTH1, MAP3K14, ATF6B, MAP2K3, CEBPB, PRAM1, IL1B, EPB41L3, PRKCB, CR1, SPAG4, WDR25, SLC16A6, GPATCH4, PGM2, ACTR1B, PITPNC1, SELENOW, GCH1, HNMT, AIF1, SLC37A1, TXNL4A, NOL4L, SRPK1, C1QBP, ADA2, PRXL2B, DOCK6, ATOX1, EREG, MLLT6, DHCR24, ADAP2, CHMP4B, GPR34, SRC, GTF3A, FSD1L, UBB, SPR, NOC2L, CALHM2, PLEK, CISD3, TNFRSF18, FARSB, RAB11FIP1, KCTD7, PRMT1, CXCL5, MSANTD3, IGFBP4, GNA12, MYADM, S100A4, GPNMB, ACAD8, EIF6, CD109, BCL6, CMKLR1, ARHGAP4, STX1A, SCP2, C1orf54, HCK, GIMAP5, MACF1, ABCC3, GIMAP7, NIBAN2, EPN1, CLEC5A, DBN1, PLEKHN1, USP13, PRR5L, MSN, DVL1, CDKN1B, SPTLC3, BATF3, PEA15, SHROOM4, SHE, NFE2L3, CFAP36, DENND11, SLX9, GPI, HMG20B, ITGB7, GDE1, HMGB2, LHFPL6, PC, PBXIP1, PARVG, TLR7, LAPTM4A, SLC46A3, SHOX2, ADAR, BTD, KRT79, CYB5B, DCLK2, EMP1, MTHFS, ANXA2, CCT4, MSC, PNP, TAMALIN, ECSCR, CEBPD, FBP1, WDR3, GIMAP4, PPDPF, CYB5A, IFITM2, PTS, SLC7A8, PPRC1, LRPAP1, ZFP36L1, SQOR, FADS1, SYNJ2, RUVBL2, NAMPT, PLGRKT, SLAMF7, GFRA2, CLPB, AMPD3, SLAMF1, RALA, RNPEPL1, LAMTOR1, CSTB, URB2, YRDC, IL7R, GTPBP4, RNF141, CRLF1, AOAH, BCL11A, ATP5MC3, PLCD1, DCAF7, EML4, ELOVL5, SPPL2A, TMEM26, ERO1A, FAM13A, TNFSF15, MCOLN2, WBP1L, NFKBID, ITM2B, MS4A4A, STX6, VASH1, TFRC, DUSP6, UXS1, LRRC8D, ARHGAP31, TNFRSF9, SDHB, RAB13, GNB1, CNIH4, RGL2, GLB1, PLAU, ST8SIA4, CCDC102B, AFAP1, APAF1, OTUD4, LDAF1, PLS3, LIF, C1QC, CREG1, LY86, ZBTB7A, EPB41L2, MGST3, TACSTD2, CCL4, ZNF593, ATP5MK, ITGA5, PECAM1, ATP6V1B2, CUL7, MMP7, MYO1C, GUCY1B1, RYR1, RAI14, GPR137, SLCO4A1, RASSF4, WDFY1, SLC2A9, PDHA1, PPM1J, CCND2, SCARF1, SNX10, FZD7, CA11, ITGA9, CTTN, EYA3, CTSA, TNIP1, MET, THBS1, MAP3K7CL, MICOS10, WDR4, KYNU, SLC7A11, C1orf21, IL2RG, PITHD1, YBX3, BRPF3, AKAP1, DYNC1LI1, LMO4, SLC4A7, ITGB3, COX7B, PGM2L1, SH3BP5, MYL6, RASAL2, LTB4R, TAPBP, RNF213, LGMN, ITPRIP, PCDH12, PVR, OSGIN2, PCED1B, TNK2, CDK18, DMXL1, CFD, FBXO45, HAMP, LGALS1, LAP3, COL6A2, EOGT, BPI, C17orf58, STMN1, EHD4, CDC42EP1, CCND1, AIG1, HCFC1R1, CST6, TCF7L2, NDUFB9, AHCYL1, ACTN1, FGD2, SLC36A1, RILPL2, TMEM132A, CHPT1, DAZAP2, GALNT12, PPIF, YWHAH, NHP2, PMP22, HNRNPA0, NEDD9, CDYL, PKM, BCL2, PIK3IP1, MLX, ELOC, PLA2G7, MAEA, BCL2A1, PLK3, ATIC, LIMD1, TMT1A, PHLDB1, FUOM, TNS3, TMEM134, CRYL1, ENTPD1, CYP27B1, FAM107B, TRIM47, GBA1, SUN2, PNMA1, CHST15, TENT2, SP3, SAMD14, CD300E, ZBTB4, IGSF8, HS3ST1, GLRX3, TCN2, ATOH8, GRAMD4, LY75, SLC35F6, GTF2H3, TNFRSF1A, CFAP161, ACOX3, PDE4A, NCF2, PRR16, LETM1, GRAMD1A, ACSL5, PTDSS1, DOK2, RHOF, ETHE1, SRM, CKAP4, CDYL2, CCDC149, EHD1, LYVE1, SPINT1, GAL, LPCAT2, GYPC, FKBP5, LRFN4, NCK2, SYT11, RGCC, BANF1, SEC14L1, SLC46A1, FMN1, CYP51A1, PHPT1, METTL2A, ADI1, PTGES, SLC25A6, CTSB, IL3RA, MS4A7, TXNDC17, FAM91A1, AVL9, RIPK2, BACH1, GXYLT2, LMO2, TMEM119, NAGS, KCNMA1, PCGF2, VAC14, LGALS9, UQCRC1, EPS15, RCC2, ST3GAL6, NRP2, S100A10, HS3ST3B1, NDUFS5, SRSF12, PPIA, EIF4A1, DDX28, CD300LB, C1QA, ATP1B1, IL36G, CXCL8, ATP5F1D, EEF1AKMT3, RNASE1, PSMB9, CDK6, TFAP2A, NDUFB6, MAP3K8, FAM135B, AQP9, MARCKS, SLC44A1, NAE1, DDX21, ATRX, TP53INP1, UBE2I, NDC1, CCL24, ZCCHC2, ASAH1, CD99, CHCHD2, LPCAT3, RHBDD2, RASGRP1, ADORA3, RTN4, TACC3, METTL1, BTG3, SMIM30, NDFIP1, CD1E, SLC25A22, EIF4E, TPCN1, SCNM1, PGAP2, FAM131B, UNC13D, IL1A, MS4A4E, ITGB1BP1, PARM1, OSBPL8, DTX4, RAPGEF1, ARL6IP5, MINPP1, PGK1, FBXW5, ASPHD1, TMEM38B, MT1E, NECTIN4, XPO5, SEMA3C, WDFY3, MTLN, CFL1, DNMBP, FCGRT, NRIP3, NDP, PANX1, VKORC1L1, FBN2, NIP7, NDUFS3, DENND5A, FLNB, UTP3, JUND, AGAP3, TNFAIP6, TRAF1, SEC22B, MAPKAPK3, CTSC, ARL4A, GLIPR1, ADGRE5, KDM1B, CYBC1, KCNMB1, RAP2A, RAB11FIP4, MPP1, NBN, SMIM20, TAPT1, MMP1, GASK1A, NFKB1, CHIT1, RNF130, DHX37, MTMR2, OSTF1, CSF1R, ATP5F1A, ASRGL1, GTF2E2, TOMM34, TRPM2, PSTPIP1, CBR3, EXOC3, BMF, NAV2, FCRLA, ACAT2, LAMTOR4, AGTRAP, ZNF703, PTPN1, CFH, SPATA13, DBI, NYNRIN, LYRM4, KLF3, SLC25A25, SCARB2, NIBAN1, TRPV2, ISOC1, PACSIN2, NRCAM, TGFBI, CABLES1, ZNF704, ZMIZ1, TNNT1, CHCHD10, PPP3CC, YWHAQ, NMI, RCC1L, EGR1, GRWD1, ALKBH2, MLLT11, PTPRE, FGF11, HPSE, PTAFR, RAD23A, TBC1D14, RASGRF1, SET, CNKSR3, CTSF, NME2, GAPT, AGRN, MAX, PLP2, PLXNC1, KCMF1, ICAM5, FCHO2, ZFYVE16, GBP1, UBE2D1, P4HA3, CCPG1, PPID, RFT1, CELF2, ACOX1, JUN, INF2, SPI1, LRP11, COX5B, FCGR1A, OVOL1, C8orf33, SAMHD1, CYTIP, BTG1, CECR2, ITGAL, JUNB, CYCS, PHLDA2, COX6C, P2RY13, MCEMP1, TPM4, ABHD14B, ADAM9, NOB1, F13A1, TRIM38, HIF1A, ENTHD1, NINJ1, TTYH3, PORCN, CYP2S1, ANAPC13, ABCE1, SEC14L2, LRP12, ZC3H12A, MAP4, PRKAG2, DUSP7, RGS18, PSD, PRDX1, SLC29A3, IGFBP2, COTL1, SLC1A3, TEC, SLC75A1, HSPD1, PPT1, GSDME, FH, DNAJA3, RWDD1, FLT1, ZMIZ2, EML2, TIFA, RRAS, ANKRD12, TMEM176B, MAMLD1, RBP1, SPRY2, DEF6, PFN1, SMPDL3A, MMP12, TRIP10, FAIM, TM9SF2, NIFK, IMP3, NECTIN2, EFHD2, CALM1, NR1H3, TIMM10, AP1S1, ATP5MC1, WBP4, SELENON, CD44, TBX21, CA2, TP53I11, NCKAP1, CCL23, OLR1, KDM7A, MTCH1, SIGLEC7, RCBTB2, LY6E, EXOC5, PHLDA1, BCAT1, APOL4, WDR12, SPIN1, SLC38A10, GBP2, MYCBP, NDUFA2, PFDN6, NUPR1, CHST2, EEF1G, LGALS8, BMP2K, RRP12, SIRPB2, GRB2, DRAM1, ABLIM3, PTPN12, TMC8, TMEM45A, GREM1, DUSP5, DIMT1, TBXA2R, SNRPE, SOCS2, PELO, MALSU1, ZNF552, HK3, RHOC, SATB1, CAP1, HOPX, YWHAG, CD302, UPP1, TMEM37, GLMP, C1orf122, CHDH, ASAP1, C1QB, HTATIP2, CD276, LAGE3, FGR, FMNL1, S1PR1, GRK2, GNG5, VSIG4, CLEC4D, TP53RK, SLC27A3, TRMT6, RAP2B, GNL3, FCRLB, OPTN, GEMIN4, NPAS2, RASGEF1B, APEX1, OCSTAMP, NTSR1, DAGLA, SPOCD1, SHTN1, CDH23, F5, SDC3, ACOT7, NRROS, SEMA7A, CSF1, ANXA11, NPC2, UNC93B1, MAST2, VMA22, LRRC32, CXCL12, IQGAP2, ME1, PDXK, PBDC1, ST3GAL2, SACS, WDTC1, COL23A1, AKNA, WAS, RNF144B, PLEKHO1, ADORA2A, RWDD2B, HSD17B4, MDH2, PLAUR, CDK14, KLK1, LAMP1, RGS16, FILIP1L, MAFB, HELZ, TMEM106A, HMBS, KIF13A, KIDINS220, USP11, DIAPH1, WARS1, GIMAP1, MAN1C1, CYBRD1, RASGEF1A, ITGA2, FGD5, MMP9, TSPAN4, ALCAM, GPR132, S100A11, CLEC6A, BLVRB, RNASEK, DPYSL3, IDH1, TGFBR2, IRAK2, ALAS1, ITGAX, MTF1, TSC22D1, CLCF1, CCNB1IP1, CDCA7L, ACP5, INO80B, ALG8, OGFOD1, CLSTN1, RPIA, MARCO, LRRC25, APMAP, LIMK1, LITAF, ZBTB7C, FDX2, FJX1, TBC1D15, CD226, WDR13, ITGB2, MFSD12, TRIAP1, GAS6, RAMP1, PDLIM7, TMEM176A, NEK6, CP, IFI16, CCL20, CYP3A7, GNPNAT1, UBE2J1, TMCC3, RAB17, SLC39A8, TMEM217, TES, FAR2, NUP107, NOTCH1, VOPP1, PAQR5, PLTP, PRKCD, AHRR, PRKACB, SLC25A5, CDC37, SOX4, MT2A, FPGS, PLEK2, FER1L6, PLXNA1, PPFIBP1, SERINC2, LTV1, SEMA4C, HIVEP3, PPARD, NAA15, CTSH, P2RY6, ACO1, TRPA1, HK2, TMSB4X, EIF3E, PWP1, MYL9, TNFSF13, GRK6, PSMB5, USP12, DYRK2, SARDH, HSD17B14, LNPK, RAB32, CCT8, CNIH3, STON2, PNO1, PLA2G15, PDLIM4, UBA2, COL27A1, PGS1, NPTN, SH2B2, OLFML2B, ST6GALNAC6, POLR1B, MANEAL, COX7C, EMILIN1, SELENOI, PUS7, APOL3, TSPAN33, PSME2, HDGF, FLII, MPND, PIK3C2A, SNX1, ZPR1, TNRC18, SLAMF9, ANKRD22, IFI30, BICD2, FPR2, TIMM17A, LILRB4, GRN, ADGRA2, GPR68, CD83, FN1, ECE1, FOSL1, ANXA6, PFKP, GBP4, FAM124A, UBTD1, NOPCHAP1, CEMIP2, STX4, FTSJ1, SRPX2, HAAO, AZIN1, PLEKHB2, EMC1, HMGN4, NDRG2, FMNL2, CCDC85B, IL27RA, CD68, SORT1, MMP19, NXT1, RAC2, TNFRSF10D, CMC4, PKN1, S100B, C9orf72, MTHFD2, FABP5, CCL7, UBE2Z, METAP2, SLC22A23, CCL3L1, LPCAT4, DUSP3, CD48, CD300C, GNPDA1, SLAMF8, IL17RA, SLC49A3, NDUFV2, CDC42EP5, HEXA, ANKRD28, ADTRP, ST14, C19orf25, NUP188, VAMP8, ENPP4, CORO1C, SECTM1, MEF2C, ARHGEF3, SBNO2, SESN1, KIAA0930, BOP1, DCUN1D5, CLDN12, OS9, NDUFB3, ZSWIM8, SLC28A3, BAIAP2, CCL13, COX7A2, CD274, ABHD12, DESI1, CD99L2, MARCKSL1, FAIM2, ELOVL7, FDFT1, ATG4C, PDGFC, LCP2, MRC1, VDAC1, PLEKHG3, APOE, CD82, FAM174C, MYO1B, RFLNB, TMPO, PARP3, HDHD5, ZNF146, POLD1, NBEAL2, CRYBB1, RCSD1, MTFP1, ADCK2, UBE2D4, C3, ST6GAL1, MYO9B, SLCO2B1, BCR, YBX1, H1-2, SLC39A13, NDRG4, SLC20A1, SIGLEC10, EGFL7, CRABP2, NR4A3, MBD2, RSL1D1, TNFSF14, HCLS1, ITGB8, WDR55, HAUS2, NT5M, CNRIP1, TRIB1, PIEZO1, RNF126, POC1B, NOL7, ST6GALNAC4, CLUH, BHLHE41, ODC1, SNX29, GATM, BBLN, OPN3, TSR1, TNFAIP3, HMOX2, PTGIR, CDS1, SLC9A7, PTK2, SEL1L3, KLHL6, HPCAL1, CCL5, ZC2HC1A, CAVIN1, ADORA2B, PPAN, MYEOV, PHYKPL, IMPDH2, TMSB10, ADAMDEC1, NFKBIE, NRSN2, RENBP, PUS1, C2, MAP2K1, ARHGEF40, SCARB1, PIKFYVE, G0S2, PRDM1, SCD5, DNM2, ATP5F1B, ARHGAP20, AP2A2, CARMIL3, TMEM185B, STAC2, NPM3, PDGFB, SOCS6, DUSP8, PDCD4, TMUB2, SEMA6B, FCGBP, NOP2, GPX4, SLC41A2, CIRBP, RHOG, ANTXR2, CD163, STAP2, SKI, SIPA1L1, MSMO1, PSMA7, ACTR3, PRRX1, CNOT12, GFOD1, PHF19, TBL1XR1, KMO, ARHGAP15, LAT, MRTO4, TPD52L2, LYN, MAOB, CLEC4E, ALOX15B, PRXL2C, RUVBL1, HSPB1, TAP1, SLC5A3, HERPUD1, TMEM102, CSGALNACT1, CD37, TUBB6, GABPB1, PMFBP1, CHI3L1, ARHGEF17, RELB, CYP1B1, TMEM183A, MREG, CTPS1, GEM, THBD, KAT8, ITGA4, MB21D2, HCAR3, RCN3, UBE2E2, COPRS, NDRG1, FHOD1, ZSWIM4, ARMC10, PLA2G4E, TIMP2, PGBD5, TWNK, FYB1, SETD3, RHOQ, SPP1, FADD, EFNA5, TAX1BP3, MPEG1, RBM38, PTPN7, STEAP1, NCKAP1L, CD180, PALM2AKAP2, IGFBP6, ENO1, HSP90AB1, HSDL2, CORO7, TNFRSF11A, MGAT1, ANK1, SH3KBP1, TINAGL1, SDC4, SPHK1, PSMA1, BZW2, RCN1, MRC2, SCAMP2, TK2, GSTO1, CD1B, MGAT4A, LYSMD2, CDC42EP3, DHRS3, GPC4, ADIPOR1, COLEC12, MFHAS1, GNG2, DLAT, SLC31A2, SGSH, H2AZ1, ARHGAP26, PARP8, SLC9A9, CA12, TNFRSF12A, CCL22, ICAM1, NFKBIA, RHBDF2, EDN1, RFTN1, GGA2, RAB3IL1, RTN1, DARS1, MICALL1, MT1G, CPVL, EIF4EBP3, BIRC3, SOS2, SMYD5, DPP4, GAL3ST4, TSPAN3, REPS2, GAS7, PPM1M, NPL, SAMSN1, FES, NCS1, TXNIP, MTMR14, C1orf162, KRT86, SMARCD3, FHL3, PDCD5, GOSR2, RASSF2, LGALS2, MAOA, CAPG, STAB1, ATP6V1H, GALC, ACKR3, TRIM72, ABCC5, NT5E, ASAP2, P2RX4, PTPN13, LRP1, NT5C, HSPA6, PGAM1, ESYT2, TMEM45B, XPNPEP1, SLC45A4, DHRS4, NECTIN1, TTC39B, EZR, CLIC1, BHLHE40, CD2AP, CMTM7, APRT, PLBD1, HMOX1, TOMM22, RUBCNL, TMEM205, ATP1A1, AIMP2, CYC1, GALK1, NRGN, FDX1, CD38, PARVB, COL22A1, LONRF1, AK4, WIPI1, MFSD1, NPR1, TOMM40, ZNF697, LACC1, FZD2, ARHGDIB, POLR2H, FGD4, SPARC, IFRD2, DALRD3, SCIMP, MYOZ1, RAP1GDS1, NIT2, HSD3B7, ETV5, EPS8L2, SIGLEC1, NFE2L2, MEGF9, WSB1, ACTB, DCLRE1B, LTBP2, FASTKD4, PTPN6, ADGRE1, TRPS1, SPN, SLC38A7, CTSW, CXCL2, SLC35F2, FLNA, CSF3R, EXOSC7, BAZ2B, TBXAS1, IKBKB, TMEM86A, TSFM, SLC25A32, LCP1, CHPF2, CRIP2, SLC30A1, TRIM24, NR1D2, TNF, CYP19A1, MAK16, DNAJB5, PAPLN, ZNF358, CAT, TFPI, PAPSS1, FLI1, DOT1L, TRIM35, SCG5, FBXL6, S100A6, LRCH1, DYNLT3, SYNC, PPP1R21, AQP3, CD74, FUT7, ACO2, MYD88, RTN3, VAPA, CD47, FLOT2, PRSS21, IL32, PFDN2, LIPA, LAMB3, SHMT1, ARAP3, KLF9, ANKRD50, UQCRC2, CD9, TWF2, DOCK2, BMAL2, TSTD1, NDUFS8, MMAB, BOLA3, PLXNB2, MMP8, KDM6B, ATP8B4, NFKBIZ, LRRC61, AMDHD2, MAF, WWP1, FCGR3A, RAB37, PRSS3, LXN, ADO, FMNL3, STOML2, PPP1R14B, SLC31A1, LRFN1, MT1X, PITPNB, TIFAB, CD81, CYSLTR1, CIDEB, DUSP2, AP1B1, FUCA1, TIPE3, IER2, SLC9A1, CCDC86, SELENOP, LPAR6, EBNA1BP2, ZDHHC9, BORCS5, MAPKAPK2, F3, ISCU, PPA1, LTA4H, ACTG1, EXOSC4, CD52, TIMP1, CTSD, RGL1, GHRL, SRSF9, MS4A6A, WLS, UTP4, TNFRSF4, EPOP, TRAP1, CREM, HOMER1, KLHDC8B, MPZL1, C19orf53, COL8A2, TPMT, TCIRG1, GPR65, RBPJ, FCER1G, TGIF2, RIN2, RUFY3, FXN, TMEM236, GLIPR2, DIP2B, MRAS, GPN1, A4GALT, SREBF2, OLFML3, RNASE6, OAS1, CD40, SERPINE1, CTBS, SLC43A3, SDC2, INHBA, PFKFB2, QPCT, PIM3, MATK, GHITM, CD1A, ZFP36, ACAP1, KBTBD8, MYO5A, INO80C, C1QTNF1, RHOU, RERE, LONP1, COL6A1, RASL10A, MICAL2, IMP4, TMEM127, IL4I1, RRP1, LEPR, BEAN1, HFE, EGLN3, HBEGF, COX20, FXYD5, GUCY1A1, YWHAZ, PPME1, ADAM8, ABCA6, ENDOD1, NDUFB2, GGCT, HCST, MGST1, FAM162A, NCF4, PTPRJ, CELSR1, ADSS2, TACC1, TSPYL1, TLR5, CSRNP1, RESF1, ARL4C, AHR, MTRR, HBP1, ESYT3, RSRP1, ZNF385A, UAP1, PIK3CD, LBR, TEN1, KCNN4, OSBPL1A, NDUFAF2, SEH1L, SLC2A3, ELOVL1, NOP16, EIF4G2, MERTK, PARP6, AFF1, NISCH
Column: Table_3.xlsx-Clusters_6_3D_CC_MD-Unnamed_0

Paper: PMC12932485 (part 3 of 5)
